Gene lists read by software from the paper's tables and supplementary files (Rummagene). Names were converted to human gene symbols, whatever the organism studied; row order is not kept.

Genes (13): ALDH3A2 ALX4 AQP11 ATL1 CASP6 CHSY3 FAT4 HELB LRP8 LRRC14B MUC19 WDR3 ZNF518B
Column: CAC2-45-460-s002.xlsx-Supplmentary_Tables_S2-S3-Supplementary_Tables_S2-3_Exome_sequencing_analysis_of_HR_HER2-_parental_and_palbociclib-fulvestrant_resistant_cells; CAC2-45-460-s002.xlsx-Supplmentary_Tables_S2-S3-Unnamed_7

Genes (10): CSTB CYB5B HSP90B1 PPIH PSMA7 RPLP1 RPLP2 RPS17 TPM1 XRCC6
Column: CAC2-45-460-s002.xlsx-Supplementary_Table_S5-Supplementary_Table_S5_Proteomic_analysis_of_patient_biopsies_collected_before_palbociclib-HT_and_after_relapse

Genes (6): CD36 FABP6 GAPDH GPX4 HSPA8 PSMA7
Column: CAC2-45-460-s002.xlsx-Supplementary_Table_S6-Supplementary_Table_S6_Antibodies_used_for_immunoblotting_analysis

Paper: PMC11999879
